Paper: PMC9197112
Source: Rummagene, which extracts columns of genes from supplementary tables. Genes are given as human symbols even where the study used another organism, and not in the table's order.

Column: DataSheet_1.docx-1-Supplemental_Table_2_Antibodies_used_in_western_blot; DataSheet_1.docx-2-Supplemental_Table_3_Primer_sequence_of_miR-193b-3p_target_genes_used_in_qRT-PCR
Caption: transfection and molecular biology experiments. The detailed workflow of this study is shown in **Supplementary Figure 1**  Click here for additional data file
Genes (11): FOXO1, G6PC1, GSK3A, GYS2, INSR, KRAS, PCK1, SLC2A2, SOS2, TPI1, YWHAZ
